Paper: PMC7337286
Gene lists read by software from the paper's tables and supplementary files (Rummagene). Names were converted to human gene symbols, whatever the organism studied; row order is not kept.

Column: pgen.1008785.s001.tsv--hgnc_symbol
Caption: for each protein. As expected, pQTLs were highly concordant between the two independent cohorts (**S1 Table**)  List of pQTLs (linkage disequilibrium clumped).List of lead SNPs for each protein following linkage disequilibrium (LD) clumping, together with replication information. Biallelic variants within ±5Mb and r2 >0.2 to the lead variant (smallest p-value at the locus) were clumped together. European populations in 1,000 Genomes [71,72] were used as the LD reference. Columns are: ‘hgnc_symbol’: HUGO gene naming consortium symbol of the exposure (protein); ‘snpid’: ‘chr’_‘pos’; ‘rsid’: rsID; ‘chr’: chromosome (GRCh37) of the SNP; ‘pos’: position (GRCh37) of the SNP; ‘a1’: effect allele; ‘a0’: other allele; ‘n_pri’: number of individuals in the primary cohort (CROATIA-Vis); ‘freq1_pri’: frequency of the effect allele in the primary cohort (CROATIA-Vis); ‘beta1_pri’: beta estimate of the effect allele in the primary cohort (CROATIA-Vis); ‘se_pri’: standard error of ‘beta1_pri‘ in the primary cohort (CROATIA-Vis); ‘p_pri’: p-value of ‘beta1_pri‘ and ‘se_pri’; ‘info_pri’: SNPTEST (v2) info of the imputation in the primary cohort (CROATIA-Vis); ‘r2_pri’: coefficient of determination of the regression in the primary cohort (CROATIA-Vis); ‘n_sec’: as for the primary cohort (CROATIA-Vis) but in the secondary cohort (ORCADES); ‘freq1_sec’: as for the primary cohort (CROATIA-Vis) but in the secondary cohort (ORCADES); ‘beta1_sec’: as for the primary cohort (CROATIA-Vis) but in the secondary cohort (ORCADES); ‘se_sec’: as for the primary cohort (CROATIA-Vis) but in the secondary cohort (ORCADES); ‘p_sec’: as for the primary cohort (CROATIA-Vis) but in the secondary cohort (ORCADES); ‘info_sec’: as for the primary cohort (CROATIA-Vis) but in the secondary cohort (ORCADES); ‘r2_sec’: as for the primary cohort (CROATIA-Vis) but in the secondary cohort (ORCADES); ‘uniprot_swissprot’: UniProtID of the exposure (protein), see http://www.uniprot.org/; ‘ensembl_gene_id’: Ensembl gene ID (GRCh37; see http://grch37.ensembl.org/index.html) of the gene-of-origin of the protein; ‘chromosome_name’: chromosome (GRCh37) of the gene of the protein, as per Ensembl GRCh37; ‘start_position’: start position (GRCh37) of the gene of the protein, as per Ensembl GRCh37; ‘end_position’: end position (GRCh37) of the gene of the protein, as per Ensembl GRCh37; ‘description’: HUGO gene naming consortium description of the exposure (protein); ‘replicated_pqtl’: is the lead SNP of the cluster (as identified in the primary cohort) replicated in the secondary cohort (Bonferroni correction for multiple testing. TRUE if it is; FALSE if not); ‘within_gene_plus_flank_tol’: is the SNP within the gene-of-origin of the protein +/- 150kb (TRUE is it is; FALSE if not).(TSV)  Click here for additional data file
Genes (91): CCL17, CXCL6, EBI3, PON3, TNFRSF10A, SLAMF7, PRSS27, ADA, CDCP1, CCL3, CCL8, ACP5, CPA1, GRN, BMP6, CHI3L1, PAPPA, IL7, LPL, SIRPA, DLK1, HAVCR1, IL18R1, SFTPD, CDH5, PTX3, IL2RA, FABP6, PGLYRP1, MERTK, ADAMTS13, IL6, IL36R, IL1R2, IL16, IL18, IDUA, CCL24, SELPLG, IL17D, VEGFA, TNFRSF11A, TNFRSF10B, THBS2, TFRC, PDCD1LG2, BLMH, FGF5, CCL25, CXCL11, TNFRSF10C, IL17RA, CTRC, FABP2, EIF4EBP1, LGALS4, SERPINA12, CD84, CXCL10, IL6R, OSCAR, TNFSF14, IL15RA, ICAM2, VSIG2, IL12B, XCL1, CXCL5, IL33R, CD40, CCL15, LGALS9, CCL23, MMP3, IL4R, LTA, IL10RB, CXCL1, CST5, TFPI, PLAT, CHIT1, SELE, FCGR2B, CSTB, TEK, IL1RN, IL27, LGALS3, CCL4, GDF2

Column: pgen.1008785.s001.tsv--ensembl_gene_id
Genes (87): CBLIF, CTRC, VSIG2, IL12B, TNFRSF10C, LTA, SELPLG, TNFSF14, FGF5, SERPINA12, FCGR2B, CXCL1, IDUA, EIF4EBP1, IL1RN, IL15RA, IL2RA, FABP2, CD40, THBS2, IL18R1, ACP5, CXCL6, PON3, ADA, PLAT, CPA1, IL10RB, SFTPD, CD84, TNFRSF10A, OSCAR, TFRC, PGLYRP1, CST5, CXCL10, TFPI, CDCP1, BLMH, SLAMF7, IL4R, EBI3, SELE, IL6R, IL33R, PRSS27, MERTK, LGALS3, CCL17, ICAM2, IL6, PDCD1LG2, DLK1, CCL8, LGALS4, TNFRSF10B, CXCL11, CHI3L1, IL7, PAPPA, CDH5, SIRPA, IL18, LPL, HAVCR1, IL17RA, PTX3, TNFRSF11A, CHIT1, CCL25, FABP6, XCL1, CSTB, ADAMTS13, IL16, GRN, IL17D, IL27, LGALS9, MMP3, IL1R2, BMP6, CXCL5, IL36R, TEK, VEGFA, CCL24

Column: pgen.1008785.s007.tsv--hgnc_symbol
Caption: the protein’s gene, survival of the HEIDI test, and a high CLPP in eCAVIAR (**S7 Table**)  HEIDI and eCAVIAR.Table of the eCAVIAR [44] and HEIDI [23] results for all significant (FDR <0.05) Mendelian Randomization (MR) results using data from GeneAtlas [20]. Columns are ‘snpid’: chromosome_position (GRCh37); ‘exposure’: UniProtID of the protein; ‘hgnc_symbol’: HUGO Gene Nomenclature Committee symbol of the exposure protein; ‘outcome’: outcome code of the UK biobank outcome from GeneAtlas; ‘outcome_description’: description of the UK biobank outcome from GeneAtlas; ‘p_HEIDI’: p-value of the HEIDI statistic; ‘nsnp_HEIDI’: the number of SNPs used in the calculation of the HEIDI statistic; ‘CLPP’: colocalization posterior probability (as per eCAVIAR).(TSV)  Click here for additional data file
Genes (32): IL4R, IL6R, DLK1, IL36R, IL18R1, BLMH, CXCL6, CCL24, TFRC, IDUA, CD40, PDCD1LG2, IL2RA, IL16, CXCL5, LPL, LGALS3, IL1R2, LTA, TNFRSF10A, IL12B, IL33R, THBS2, FCGR2B, CXCL1, SFTPD, CCL25, TNFRSF10B, FGF5, IL1RN, SIRPA, TFPI

Column: pgen.1008785.s006.tsv--hgnc_symbol; pgen.1008785.s003.tsv--hgnc_symbol
Caption: were implicated in one or more traits (e.g. IL6R: as discussed below; S5 and **S6**)  Mendelian Randomization results from studies identified using Phenoscanner.Table of all Mendelian Randomization results using data acquired through Phenoscanner [21,22]. pQTL for both cohorts are included, however, in order to avoid a ‘winner’s curse’, MR was conducted using data from the secondary protein cohort. Columns are ‘hgnc_symbol’: HUGO Gene Nomenclature Committee symbol of the exposure protein; ‘trait’: outcome trait description; ‘snp’: chr‘chr’:‘pos’; ‘rsid’: rsID; ‘chr’: chromosome (GRCh37); ‘pos’: position (GRCh37); ‘a1’: effect allele; ‘a0’: other allele; ‘exposure’: UniProtID of the protein; ‘n_exposure_pri’: number of individuals in the primary protein cohort (CROATIA-Vis); ‘freq1_exposure_pri’: frequency of the effect allele in the primary protein cohort (CROATIA-Vis); ‘beta1_exposure_pri’: regression coefficient (per additional effect allele) in the primary protein cohort (CROATIA-Vis); ‘se_exposure_pri’: standard error of ‘beta1_exposure_pri’; ‘p_exposure_pri’: p-value of ‘beta1_exposure_pri’ and ‘se_exposure_pri’; ‘info_exposure_pri’: SNPTEST (v2) imputation info score in the primary protein cohort; ‘n_exposure_sec’: as for the primary cohort (CROATIA-Vis) but in the secondary cohort (ORCADES); ‘freq1_exposure_sec’: as for the primary cohort (CROATIA-Vis) but in the secondary cohort (ORCADES); ‘beta1_exposure_sec’: as for the primary cohort (CROATIA-Vis) but in the secondary cohort (ORCADES); ‘se_exposure_sec’: as for the primary cohort (CROATIA-Vis) but in the secondary cohort (ORCADES); ‘p_exposure_sec’: as for the primary cohort (CROATIA-Vis) but in the secondary cohort (ORCADES); ‘info_exposure_sec’: as for the primary cohort (CROATIA-Vis) but in the secondary cohort (ORCADES); ‘ensembl_gene_id’: Ensembl (GRCh37) gene ID of the exposure protein; ‘study’: name of the consortium/lead author of the outcome study; ‘pmid’: PubMed ID of the outcome study; ‘ancestry’: ancestry of the population within which the outcome was measured; ‘year’: the year the outcome study was published; ‘beta1_outcome’: regression coefficient (per additional effect allele) in the outcome study; ‘se_outcome’: standard error of ‘beta1_outcome’; ‘p_outcome’: p-value of ‘beta1_outcome’ and ‘se_outcome’; ‘n_outcome’: number of individuals in the outcome study; ‘n_cases_outcome’: number of cases in the outcome study; ‘n_controls_outcome’: number of controls in the outcome study; ‘n_studies_meta_outcome’: if a meta-analysis, number of studies included; ‘units_outcome’: units of analysis in the outcome study (IVNT stands for inverse normal rank transformed phenotype); ‘dataset’: Phenoscanner dataset ID; ‘beta1_outcome_flipped’: has the sign of ‘beta1_outcome’ been inverted from that provided by Phenoscanner due to calling of the effect vs. non-effect allele? True / False; ‘beta_mr_delta_sec’: beta value using the delta MR method (using up to second order partial derivatives; [...]
Genes (64): SFTPD, PON3, IL1RN, CXCL6, TEK, IL12B, CCL15, IL18, LPL, IL17D, MMP3, TNFRSF10A, CCL8, EBI3, LGALS9, CHIT1, CDCP1, CTRC, CCL25, CXCL11, IL1R2, FCGR2B, BLMH, CST5, IDUA, SIRPA, IL10RB, TNFSF14, OSCAR, CD40, ADA, CCL3, IL17RA, TFRC, CHI3L1, LGALS3, DLK1, TFPI, IL2RA, FABP2, CXCL1, LTA, CXCL5, IL18R1, IL16, TNFRSF11A, IL15RA, IL6R, SELPLG, IL33R, IL4R, SERPINA12, THBS2, HAVCR1, PDCD1LG2, MERTK, IL36R, XCL1, CSTB, CCL24, FGF5, TNFRSF10B, CCL23, SLAMF7

Column: pgen.1008785.s006.tsv--ensembl_gene_id; pgen.1008785.s003.tsv--ensembl_gene_id
Genes (61): LPL, IL4R, IL2RA, IL1R2, IL10RB, IL16, THBS2, BLMH, PDCD1LG2, CHIT1, ADA, TNFSF14, IL12B, IL17RA, CTRC, IL36R, OSCAR, FGF5, LGALS9, FABP2, IDUA, CXCL11, IL18R1, CCL25, IL6R, TNFRSF10A, IL18, IL17D, CDCP1, CD40, SIRPA, SELPLG, CST5, TFRC, CXCL1, MMP3, CXCL5, FCGR2B, CXCL6, TEK, SLAMF7, IL1RN, DLK1, LTA, IL15RA, MERTK, CCL24, EBI3, XCL1, PON3, IL33R, TFPI, TNFRSF11A, HAVCR1, CHI3L1, TNFRSF10B, CSTB, SERPINA12, LGALS3, CCL8, SFTPD

Column: pgen.1008785.s002.tsv--hgnc_symbol
Caption: those comparable were in high LD (r2>0.8) with the results of Sun et al. (**S2 Table**)  Comparison of the lead-SNPs identified here and those identified using an orthogonal, aptamer-based assay.Aptamer-based assay results are those of Sun et al. [14]. Columns are ‘hgnc_symbol’: the HGNC symbol corresponding to the UniProtID; ‘exposure’: the UniProtID of the protein; ‘rsid_olink’: the rsID of the lead-SNP from this study; ‘chr_olink’: the chromosome, GRCh37, of the lead-SNP from this study; ‘pos_olink’: the position, GRCh37, of the lead-SNP from this study; ‘a1_olink’: allele 1 of the lead-SNP from this study; ‘a0_olink’: allele 0 of the lead-SNP from this study; ‘rsid_sun’: the rsID of the lead-SNP from Sun et al.; ‘chr_sun’: the chromosome, GRCh37, of the lead-SNP from Sun et al.; ‘pos_sun’: the position, GRCh37, of the lead-SNP from Sun et al.; ‘a1_sun’: allele 1 of the lead-SNP from Sun et al.; ‘a0_sun’: allele 0 of the lead-SNP from Sun et al.; ‘ld_r2’: the linkage disequilibrium (r2) of the two SNPs, as measured in the European individuals from 1,000 Genomes (Methods).(TSV)  Click here for additional data file
Genes (29): PDCD1LG2, THBS2, IDUA, CCL15, CXCL11, DLK1, FCGR2B, SIRPA, CCL3, IL12B, IL18R1, TNFRSF11A, CCL8, IL36R, IL1RN, XCL1, CCL23, IL15RA, CHIT1, IL33R, TEK, CHI3L1, SLAMF7, HAVCR1, CCL25, IL16, IL6R, CXCL1, IL1R2

Column: pgen.1008785.s008.tsv--gene_symbol
Caption: we identified a significant MR association in GeneAtlas (S5 Table), we found 1319 compounds (**S8 Table**)  ChEMBL results.Compounds targeting the mediators listed in S5 Table. Columns are ‘uniprot’: UniProtID; ‘gene_symbol’: Gene Symbol; ‘target_chembl_id’: CHEMBL ID for this protein; ‘compound_id’: CHEMBL compound ID; ‘max_phase’: CHEMBL-reported maximum phase of drug development for this compound; ‘drug_synonyms’: drug names; ‘indication_class’: CHEMBL-reported indication for this compound.(TSV)  Click here for additional data file
Genes (27): CXCL1, CXCL6, TNFRSF10A, IL1RN, CCL25, SFTPD, FCGR2B, FGF5, IL16, CXCL5, IL1R2, CD40, LTA, LPL, DLK1, IL18R1, THBS2, BLMH, IDUA, IL2RA, TFPI, IL33R, TNFRSF10B, CCL24, IL36R, SIRPA, LGALS3
